Gene lists read by software from the paper's tables and supplementary files (Rummagene). Names were converted to human gene symbols, whatever the organism studied; row order is not kept.

Genes (8): CCL2 CCL5 CXCL10 CXCL9 IL10 IL2 IL4 IL6
Column: fimmu-15-1416715.nxml-Table_2-Cytokines_pg_mL

Paper: PMC11401048
